Gene lists read by software from the paper's tables and supplementary files (Rummagene). Names were converted to human gene symbols, whatever the organism studied; row order is not kept.

Genes (22): CTCF EOMES FOXA1 FOXA2 GATA4 GATA6 HNF1B HNF4A KLF5 NANOG OTX2 POU5F1 PRDM1 SMAD2 SMAD4 SOX17 SOX2 SP1 SRF STAT3 TCF4 THAP11
Column: bbae592.nxml-Table_3-TFs

Genes (1741): AARD AASS ABCA1 ABCB1 ABCC3 ABCC4 ABCC8 ABCC9 ABHD1 ABHD12B ABI3BP ABLIM3 ABR ABTB3 ACAD11 ACAP1 ACBD7 ACER2 ACKR3 ACOT1 ACOX3 ACOXL ACP7 ACSBG1 ACSL1 ACSL6 ACSM3 ACSM4 ACSS1 ACTA1 ACTC1 ACTL6B ACTL8 ACTN2 ACTN3 ADAD2 ADAM19 ADAM28 ADAMTS14 ADAMTS16 ADAMTS18 ADAMTS2 ADAMTS20 ADAMTS9 ADAMTSL1 ADAMTSL5 ADAP2 ADCK1 ADCY10 ADCY4 ADCYAP1R1 ADD2 ADGRA2 ADGRD2 ADGRE2 ADGRF3 ADGRF4 ADGRG1 ADGRG3 ADGRG5 ADGRG6 ADGRG7 ADORA2B ADRA1D AFAP1L2 AGAP2 AGFG2 AGL AGPAT3 AHNAK AHSG AHSP AIF1 AIPL1 AJAP1 AK5 AKAP1 AKAP6 AKNAD1 ALAD ALDH1A1 ALDH1L2 ALDOC ALG1L2 ALK ALKAL2 ALOX15 ALOX15B ALOX5 ALPG ALPK2 ALPK3 ALPL AMBP AMHR2 AMIGO2 ANGPT2 ANK1 ANKDD1A ANKRD1 ANKRD13B ANKRD18B ANKRD24 ANKRD33 ANKRD34A ANKRD34B ANKRD35 ANKRD37 ANKRD55 ANKRD6 ANKRD7 ANKS1B ANO1 ANO9 ANXA2 ANXA2R ANXA3 AOC1 APELA APLP2 APOA1 APOA2 APOBEC3D APOBEC3F APOBEC3G APOC1 APOE APOL2 APOL3 APOL6 APOLD1 AQP12B AQP5 ARC ARG1 ARHGAP24 ARHGAP29 ARHGAP40 ARHGAP42 ARHGDIG ARHGEF15 ARHGEF19 ARL4D ARL9 ARMC12 ARMC7 ARRB1 ARRDC4 ARSJ ARTN ASB2 ASB5 ASS1 ASTN1 ATAD3C ATOSA ATOSB ATP10A ATP12A ATP1A2 ATP1A3 ATP2A3 ATP2B2 ATP4A ATP8B3 ATPAF2 ATXN1 AZGP1 B3GALT1 B3GALT2 B3GNT2 B3GNT3 B4GALT4 BAALC BAHCC1 BCAN BCAR3 BCL2L14 BCL7C BDKRB2 BDNF BEGAIN BEST2 BHMT BICDL2 BMP2 BMPER BMPR2 BNIP3 BORCS6 BPIFA1 BRDT BRINP2 BTBD17 BTG2 BTN3A1 BTN3A2 BTN3A3 BTNL9 C1QL1 C1QTNF2 C1QTNF6 C1R C2 C3 C5 C7 CA4 CA7 CA8 CABCOCO1 CABP1 CABS1 CACNA1A CACNA1E CACNA1G CACNB4 CACNG5 CACNG7 CADPS CALB1 CALCA CALCB CALCR CALCRL CALHM1 CALHM5 CALHM6 CAMK2D CAMK2N2 CAMKMT CAMKV CAP2 CAPN11 CAPN12 CAPN13 CARMIL3 CASQ2 CATSPER2 CAVIN3 CBLC CBLN1 CBR3 CBX8 CCBE1 CCDC110 CCDC141 CCDC144A CCDC170 CCDC172 CCDC182 CCDC183 CCDC184 CCDC33 CCDC60 CCDC81 CCDC92 CCER2 CCIN CCKBR CCL26 CCM2L CCNA1 CCNI2 CCNO CD163 CD164L2 CD177 CD19 CD247 CD300A CD300E CD34 CD38 CD4 CD47 CD48 CD53 CD79B CD80 CD82 CDC42EP1 CDC42EP5 CDCP1 CDH1 CDH11 CDH12 CDH2 CDH22 CDH23 CDH4 CDH7 CDH9 CDHR4 CDK14 CDK5R2 CDKL2 CDKN1A CDKN1C CDKN2A CDKN2B CDKN2C CDRT4 CEACAM1 CELA3B CELF2 CELF4 CELF5 CEND1 CER1 CERS3 CFAP221 CFAP91 CFAP92 CFLAR CHGA CHGB CHL1 CHML CHP2 CHRNA1 CHRNA10 CHRNA4 CHRNA9 CHRNB2 CHST11 CHST2 CHST8 CHST9 CKM CKMT1A CKMT1B CLC CLCF1 CLDN1 CLDN10 CLDN11 CLDN16 CLDN24 CLDN4 CLEC14A CLEC19A CLEC20A CLEC2L CLIC3 CLIP4 CLMP CLPSL2 CLSTN2 CLTB CLVS2 CMKLR2 CNGA1 CNGA3 CNGA4 CNIH2 CNMD CNN1 CNR1 CNRIP1 CNTFR CNTN2 CNTN3 CNTN4 CNTNAP2 CNTNAP5 COBL COL13A1 COL14A1 COL20A1 COL22A1 COL23A1 COL27A1 COL2A1 COL4A1 COL4A3 COL5A1 COL5A2 COL5A3 COL6A2 COL6A3 COL8A2 COL9A2 COLEC10 COLEC12 CORO1A CORO6 COX6B2 COX7A1 CP CPB1 CPE CPNE5 CPNE7 CPNE9 CR2 CRABP1 CRB2 CREG2 CRHBP CRIP1 CRIP3 CRPPA CRTAC1 CRYAB CRYBA2 CRYBA4 CRYBB1 CRYBG1 CRYBG2 CRYGD CSF3R CSMD2 CSMD3 CSPG5 CSRP2 CST1 CST2 CST6 CTDSP1 CTSF CTSV CUBN CUZD1 CX3CL1 CXCL12 CXCL16 CXCL2 CXCL3 CXCR2 CXCR4 CYP1A1 CYP26A1 CYP27A1 CYP2A13 CYP2B6 CYP2S1 CYP3A4 CYP3A43 CYRIA DAAM2 DAB1 DACT2 DAZL DBNDD2 DCHS2 DDB2 DDX47 DENND2B DEPTOR DET1 DGCR6 DHX58 DIO3 DIRAS2 DISP2 DISP3 DKK1 DKK2 DKK4 DLC1 DLL1 DLL4 DMTN DNAH11 DNAH12 DNAJB2 DNAJC12 DNAJC15 DNAJC22 DNAJC6 DNER DNLZ DNM3 DNMT3B DNMT3L DOC2A DOC2B DOCK10 DOCK2 DOK6 DPEP3 DPPA2 DPPA4 DPYD DPYSL2 DPYSL5 DRAXIN DRC3 DRD1 DRD2 DRD4 DSC3 DSCAM DTNA DUSP10 DUSP26 DUSP4 DUSP8 DYDC2 DYNAP DYNC1I1 EBI3 ECE2 ECEL1 ECM1 ECM2 ECRG4 ECSCR EDIL3 EDNRA EDNRB EFCAB8 EFCC1 EFEMP1 EFEMP2 EFNB2 EGF EGFLAM EHHADH EIF4E1B ELAPOR1 ELAVL2 ELAVL3 ELAVL4 ELL2 ELL3 ELMO1 ELMOD1 ELN ELOVL2 EML6 ENC1 ENOX1 ENPEP ENTPD2 EPHA2 EPHA4 EPHB1 EPHB3 EPN3 EPSTI1 ERBB4 ERMN ERVMER34-1 ERVW-1 EVA1A EVA1C EXPH5 EXT1 EYA2 F10 F2RL2 FABP7 FAIM2 FAM107A FAM110C FAM124B FAM135B FAM13C FAM162B FAM163A FAM163B FAM167A FAM174B FAM184A FAM184B FAM20A FAM222A FAM43B FAM78B FAM81A FAM89A FANK1 FAS FBLL1 FBXL16 FBXL8 FBXO34 FBXW12 FCGBP FCGR2A FCRL5 FDX2 FERMT1 FERMT2 FGA FGF10 FGF17 FGF19 FGF2 FGF21 FGF22 FGF4 FGF5 FGF8 FGFBP1 FGFBP3 FGR FIBCD1 FIBIN FILIP1L FLNB FLRT2 FLRT3 FLT1 FMN1 FMN2 FMO5 FN1 FNDC7 FOLR1 FOXL2NB FREM1 FREM3 FRZB FSHR FST FXYD1 FXYD5 FXYD7 FYB2 FZD10 FZD4 FZD5 FZD8 G0S2 GAB2 GABRA2 GABRB2 GABRD GABRG1 GABRP GABRR1 GADD45A GALNT14 GALNT3 GALNT9 GALR1 GAPT GATM GBP2 GBP4 GCNT1 GDAP1L1 GDF6 GEM GFAP GFRA1 GFRA2 GFRA3 GFY GH2 GHRHR GIPR GJA3 GJA5 GJB4 GJD4 GLB1L3 GLDC GLIPR2 GLP1R GLS2 GLT1D1 GMPR GNAO1 GNG4 GOLGA6A GOLGA6C GOLGA6D GPA33 GPAT2 GPHA2 GPNMB GPR151 GPR153 GPR183 GPR37 GPR37L1 GPR39 GPR4 GPR78 GPRC5C GPSM2 GRAP2 GREB1 GREB1L GREM2 GRIA1 GRIA4 GRID2 GRIK3 GRIN1 GRIN2A GRIN2D GRIP2 GRK1 GRM1 GRM4 GRP GSG1 GSTA1 GSTA2 GTF2H4 GUCA2A GUCY1A1 GUCY1A2 GULP1 GYPB GYPE H1-3 H2AC12 H2AC14 H2AC16 H2BC13 H2BC17 H2BC26 H3C12 H3C8 H4C3 HACD2 HAPLN3 HAPLN4 HAS2 HAS3 HCK HCN1 HCN4 HDC HGF HGSNAT HHLA1 HIPK2 HLA-DQA1 HLA-DQB1 HLA-DRA HLA-DRB1 HLA-F HMCN1 HMCN2 HOGA1 HPCA HPCAL4 HPDL HRH3 HS3ST2 HS3ST5 HSD17B14 HSD17B6 HSH2D HSPB6 HSPB8 HSPG2 HTR1A HTR1E HTR3A HTR6 HTR7 HTRA1 HTRA3 HTRA4 HYAL4 HYCC2 ICAM3 ICAM5 IDO1 IER3 IFIH1 IFIT1 IFITM1 IGDCC3 IGFBP5 IGFL3 IGSF10 IGSF21 IGSF9 IL12A IL12RB2 IL15 IL17C IL17RA IL18R1 IL1A IL1R1 IL20RA IL21R IL33 IL33R IL4I1 IL6R IL6ST IL7R IMPG2 INF2 INHBA INHBB INHBC INHBE INKA1 INKA2 INPP4A INPP5D INSYN1 IP6K3 IQCN IQGAP2 IRAK3 ISG20 ISLR ISLR2 ITGA5 ITGA9 ITGAV ITGB3 ITLN2 ITPRID1 ITPRIPL2 JAG1 JAKMIP1 JAM2 JPH2 JPH4 KATNAL2 KCNA1 KCNA3 KCNA5 KCNF1 KCNG1 KCNG3 KCNH2 KCNH6 KCNH7 KCNH8 KCNIP1 KCNJ13 KCNJ2 KCNJ3 KCNJ5 KCNK1 KCNK12 KCNK17 KCNK2 KCNMA1 KCNN2 KCNN3 KCNN4 KCNQ3 KCNQ4 KCNS1 KCNS3 KCNV2 KCTD12 KCTD8 KDM6B KDR KEL KHK KIAA0319 KIAA0408 KIAA1755 KIF26B KIF5A KIFAP3 KIFC3 KIRREL2 KIRREL3 KISS1R KIT KITLG KLHDC7A KLHL1 KLHL14 KLHL6 KLK10 KLK13 KLK5 KLK6 KLK7 KLK8 KLRG1 KLRG2 KNDC1 KRT18 KRT19 KRT20 KRT7 KRT8 KRTAP5-11 KYNU LAMP3 LAMP5 LAPTM4B LAPTM5 LARGE2 LAYN LCA5L LCK LDB2 LDHD LDLRAD4 LEAP2 LEFTY1 LEFTY2 LFNG LGALS12 LGALS3 LGI4 LGR5 LHFPL4 LIF LIFR LIMS2 LINGO1 LIPG LIPH LIX1 LIX1L LMCD1 LMNTD1 LMO2 LMO3 LOX LOXL3 LOXL4 LPA LPAR3 LPAR5 LPGAT1 LPIN1 LPL LPO LRATD2 LRFN2 LRIG3 LRIT3 LRP10 LRP11 LRP1B LRRC2 LRRC3 LRRC32 LRRC3B LRRC4 LRRC55 LRRC7 LRRK1 LRRN3 LRRN4 LRRTM3 LY6E LY75 LYN LYPD2 LYPD3 LYPD5 LZTS1 MACC1 MAGI3 MAML3 MAN1A1 MANEA MAP2 MAP3K8 MAPK10 MAPK4 MASP1 MAT1A MATCAP2 MATK MATN3 MCC MCCC1 MCF2L2 MCOLN2 MCUB MEDAG MEGF11 MEGF9 MEIOB MEPE MERTK MFAP4 MFGE8 MFNG MGAT5B MGST2 MKX MLKL MLLT11 MMP14 MMP15 MMP17 MMP25 MMRN1 MMRN2 MOB3B MOBP MOCOS MOK MPP7 MRPL22 MS4A15 MSMB MSR1 MT1E MT1F MT1G MT1H MT1M MT1X MT2A MT3 MTTP MTUS1 MX1 MXRA8 MYADM MYCBPAP MYCT1 MYEOV MYH11 MYH6 MYH8 MYL3 MYL4 MYL6 MYL7 MYL9 MYLK3 MYMX MYO7B MYOCD MYOF MYORG NAAA NALCN NANOGP8 NATD1 NAV2 NBL1 NBPF12 NBPF20 NCALD NCAN NCCRP1 NCR1 NDNF NECAB2 NECTIN1 NECTIN3 NEGR1 NELL1 NELL2 NETO1 NEXN NFASC NFKBIA NGFR NID2 NKAIN1 NKAIN4 NKX1-2 NLRC5 NLRP7 NMNAT2 NMRK1 NMUR1 NOD1 NODAL NOG NOTUM NPAP1 NPC1L1 NPHS1 NPNT NPPA NPPB NPPC NPR3 NPTX1 NPW NPY NQO1 NRAP NRP1 NRP2 NRXN2 NSG1 NTM NTN1 NTN4 NTNG1 NTRK1 NTRK3 NUAK1 NUDT4 NUTM1 NXN NXNL2 NXPH4 OAF OAS3 OIT3 OLFM1 OLFM3 OLFML1 OLFML2B OLFML3 OLR1 OPALIN OPRD1 OPTC OR10A3 OR10A6 OR4D1 OR51M1 OR52A1 OR52N2 OR5P3 ORM2 OSCAR OSCP1 OSGIN1 OVCH2 OXTR P2RX2 P2RX5 P3H2 PADI1 PADI3 PAG1 PAH PALLD PALM2AKAP2 PALM3 PARVG PCARE PCBD1 PCBP3 PCBP4 PCDH10 PCDH18 PCDH20 PCDH7 PCDH8 PCOLCE PCP4 PCSK1 PCSK2 PCSK9 PDE10A PDE3A PDE4D PDGFA PDIA2 PDPN PDYN PDZK1 PDZRN4 PELI2 PERP PF4 PGA5 PGBD5 PGM5 PHC1 PHF24 PHYHIP PHYHIPL PIANP PIF1 PIK3R5 PIK3R6 PIMREG PIP5K1B PIP5KL1 PIPOX PIWIL2 PKHD1L1 PKLR PKM PLA1A PLA2G12B PLA2G2A PLA2G4A PLA2G4C PLAAT5 PLAC8 PLAC9 PLCB2 PLCE1 PLCXD3 PLEK2 PLEKHA2 PLEKHF1 PLEKHG4B PLEKHG6 PLEKHM3 PLPP3 PLPP4 PLPPR4 PLPPR5 PLSCR4 PLXNA2 PLXNA4 PMAIP1 PMEL PMEPA1 PNMT PNPLA3 PNPLA5 PON1 POSTN POU2AF3 POU5F1B PPARGC1A PPARGC1B PPFIA2 PPFIBP2 PPIP5K1 PPM1E PPM1H PPM1J PPP1R15A PPP1R17 PPP1R1B PPP1R3C PPP4R4 PRAG1 PRKCA PRKCB PRKG1 PRMT8 PRND PROKR2 PROM1 PROS1 PRR16 PRRT2 PRRT4 PRSS1 PRSS2 PRSS51 PSMB8 PSMB9 PSTPIP1 PTCHD4 PTGER2 PTGES PTGES3L PTGFR PTGIS PTGR1 PTGS1 PTH1R PTPRM PTPRN PTPRO PTPRZ1 PTX3 PVALB PYDC1 PYGM QPCT QRFPR RAB17 RAB32 RAB42 RAB6D RAG1 RAI1 RAMP2 RAMP3 RAPGEF5 RARRES2 RASAL1 RASD2 RASGEF1B RASGRF1 RASGRF2 RASGRP1 RASGRP2 RASGRP3 RASGRP4 RASL11A RASL12 RASSF10 RASSF5 RASSF6 RBFOX3 RBM20 RBM24 RBP4 RBP7 RCN3 RDH12 RELN RET RFPL2 RFTN2 RGS10 RGS7 RGS8 RHBDL2 RHBDL3 RHEBL1 RHOBTB3 RHOC RILP RIMKLA RIPK2 RIPOR1 RIPOR2 RIPOR3 RIPPLY2 RND3 RNF125 RNF144B RNF152 RNF175 ROR2 RPRM RSPO2 RTL1 RTN4RL1 RTN4RL2 RTP1 RUBCNL RUFY4 RUMY1 RUMY2 RUMY3 RUMY4 RYR1 S100A10 S100A13 S100A14 S100A16 S100A2 S100A4 S100Z S1PR3 SACM1L SACS SAMD11 SAMD15 SAMD3 SAMD5 SAMHD1 SAXO2 SAXO5 SCARA5 SCD5 SCG2 SCG3 SCGB3A2 SCIN SCN1A SCN2A SCN4A SCN4B SCN5A SCN7A SCN9A SCNN1G SCUBE1 SDC1 SEC14L2 SEC14L4 SEC14L5 SEL1L3 SELENOP SEMA3D SEMA3E SEMA6D SERAC1 SERHL2 SERINC1 SERINC3 SERPINA10 SERPINB6 SERPINB9 SERPINE2 SERPINF2 SERTM1 SETD7 SEZ6L SFRP2 SFRP5 SGK1 SH2D5 SH3BGR SH3RF1 SHANK2 SHB SHC2 SHD SHH SHISA2 SHISA3 SHISA7 SHISAL1 SHISAL2A SHISAL2B SIT1 SLA SLAMF1 SLC12A1 SLC15A1 SLC15A3 SLC17A6 SLC17A7 SLC18A2 SLC19A3 SLC1A1 SLC1A3 SLC22A3 SLC22A7 SLC24A4 SLC25A12 SLC28A2 SLC2A1 SLC2A14 SLC2A3 SLC30A3 SLC30A4 SLC34A2 SLC35A3 SLC35F3 SLC36A2 SLC37A2 SLC38A4 SLC39A8 SLC40A1 SLC43A1 SLC44A4 SLC45A1 SLC46A3 SLC4A11 SLC4A4 SLC5A2 SLC5A5 SLC5A9 SLC6A15 SLC6A20 SLC6A3 SLC6A4 SLC7A5 SLC7A7 SLC7A8 SLCO2A1 SLCO4A1 SLFN11 SLFN5 SLITRK1 SLITRK3 SMAP2 SMARCD3 SMIM24 SMIM3 SMIM43 SMOC1 SMOC2 SMPD1 SMTNL2 SNCAIP SNCB SNCG SNTG2 SNX22 SOCS1 SORBS2 SORCS1 SORCS3 SPAM1 SPATA12 SPATA16 SPATA31F3 SPATA7 SPATA9 SPINK2 SPN SPNS2 SPOCK1 SPOCK3 SPON1 SPRED2 SPRR1B SPRR2D SPRR3 SPSB1 SPTSSB SPX SRARP SRGAP3 SSTR2 SSTR3 SSUH2 ST3GAL5 ST3GAL6 ST6GALNAC2 ST6GALNAC3 ST8SIA4 ST8SIA5 STAC2 STARD9 STC1 STEAP1 STEAP1B STEAP2 STK31 STK32B STMN2 STX11 STX12 STX1B STXBP5L STXBP6 SULF1 SULF2 SULT2A1 SUSD2 SVOP SYK SYN3 SYNE1 SYNE3 SYNPO2 SYNPR SYPL2 SYT12 SYT13 SYT16 SYT17 SYT2 SYT6 TAC1 TAC3 TACR1 TACR3 TACSTD2 TAFA3 TAFA4 TAGLN TAGLN2 TAP1 TAP2 TBC1D12 TBC1D9 TBXAS1 TCERG1L TCIM TCL1A TCL1B TDRD5 TDRD7 TENM2 TENM4 TERT TESC TESPA1 TEX101 TEX14 TEX15 TEX19 TFF1 TFF3 TFR2 TGFA TGFB1 THBS2 THY1 TICAM1 TIE1 TIMP3 TIMP4 TIPARP TLCD3B TLCD4 TLE2 TLE6 TLL2 TLR3 TLR5 TM4SF18 TMC1 TMC2 TMC7 TMEFF2 TMEM100 TMEM106A TMEM114 TMEM130 TMEM132C TMEM132E TMEM135 TMEM145 TMEM14B TMEM150C TMEM151A TMEM151B TMEM158 TMEM163 TMEM171 TMEM178B TMEM184A TMEM191B TMEM200B TMEM253 TMEM26 TMEM272 TMEM59L TMEM86A TMOD1 TMPRSS11E TMSB10 TMT1A TNC TNFRSF10C TNFRSF11B TNFRSF13B TNFRSF14 TNFRSF1B TNFRSF21 TNFRSF8 TNFSF11 TNFSF14 TNN TNNC1 TNNC2 TNNT2 TNR TNRC18 TOM1L2 TP53INP2 TP53TG5 TPK1 TPO TPRG1L TRABD2A TRABD2B TRADD TRDN TREML2 TRH TRIB2 TRIM14 TRIM22 TRIM4 TRIM72 TRIM73 TRIM9 TRMT44 TRMT9B TRPA1 TRPM2 TRPM3 TRPM6 TRPV3 TSGA10IP TSHR TSKU TSPAN11 TSPAN12 TSPAN5 TSPAN8 TSPEAR TTBK1 TTC22 TTLL6 TTN TTPA TTYH1 TUBA4A TVP23C TXNIP TYMP UAP1L1 UBE2L6 UBE2QL1 UCMA UGP2 UGT8 UMODL1 UNC13A UNC13C UNC50 UNC5A UNC79 UPK1A UPK1B UPK3B USH1G USP2 UTF1 VAMP5 VAMP8 VANGL1 VASH2 VAT1L VAV1 VCAM1 VGF VGLL3 VIL1 VSTM1 VSTM2A VSTM2B VTN VWA3B VWA5B1 VWA5B2 VWC2 VWDE VWF WDR86 WDR93 WFDC2 WIF1 WLS WNT3 WNT3A WNT5A WNT8A WNT8B WSCD1 YAF2 YPEL2 YPEL5 ZAP70 ZDHHC11B ZDHHC14 ZDHHC19 ZDHHC2 ZDHHC22 ZMAT4 ZNF365 ZNF385C ZNF703 ZSWIM5
Column: tables2_bbae592.xlsx-DE_logFC2_FDR0_01-Unnamed_0

Genes (1238): AASS ABCC4 ABCC8 ABCC9 ABI3BP ABLIM3 ABR ABTB3 ACAP1 ACER2 ACKR3 ACOX3 ACOXL ACSBG1 ACSL1 ACSL6 ACSM3 ACSM4 ACSS1 ACTC1 ACTN2 ADAM19 ADAM28 ADAMTS14 ADAMTS16 ADAMTS18 ADAMTS2 ADAMTS20 ADAMTS9 ADAMTSL1 ADAMTSL5 ADAP2 ADCK1 ADCY10 ADCYAP1R1 ADD2 ADGRA2 ADGRD2 ADGRF3 ADGRF4 ADGRG1 ADGRG3 ADGRG5 ADGRG6 ADGRG7 AFAP1L2 AGFG2 AGPAT3 AHNAK AHSP AJAP1 AK5 AKAP1 AKAP6 AKNAD1 ALDH1A1 ALDH1L2 ALK ALKAL2 ALOX15 ALOX5 ALPG ALPK2 ALPK3 ALPL AMBP AMHR2 ANGPT2 ANK1 ANKDD1A ANKRD1 ANKRD13B ANKRD18B ANKRD24 ANKRD34A ANKRD34B ANKRD55 ANKRD6 ANKRD7 ANKS1B ANO1 ANXA2 ANXA2R ANXA3 AOC1 APLP2 APOBEC3F APOBEC3G APOE APOL2 APOL3 APOLD1 AQP12B ARC ARG1 ARHGAP24 ARHGAP29 ARHGAP42 ARHGDIG ARHGEF15 ARHGEF19 ARL4D ARMC12 ARMC7 ARRB1 ARRDC4 ARSJ ASS1 ASTN1 ATAD3C ATOSA ATOSB ATP10A ATP1A2 ATP2A3 ATP2B2 ATP4A ATP8B3 ATXN1 AZGP1 B3GALT1 B3GALT2 B3GNT2 B3GNT3 B4GALT4 BAALC BCAN BCL2L14 BCL7C BDKRB2 BDNF BEGAIN BEST2 BHMT BICDL2 BMP2 BMPER BNIP3 BRDT BTBD17 BTG2 BTN3A1 BTN3A2 C1QL1 C1QTNF2 C1R C2 C3 C7 CA4 CABCOCO1 CABP1 CABS1 CACNA1A CACNA1E CACNB4 CACNG7 CADPS CALB1 CALCA CALCB CALCR CALCRL CALHM6 CAMK2D CAMK2N2 CAMKMT CAMKV CAPN11 CAPN12 CARMIL3 CASQ2 CAVIN3 CBR3 CBX8 CCBE1 CCDC110 CCDC141 CCDC144A CCDC172 CCDC184 CCDC33 CCDC81 CCER2 CCIN CCKBR CCL26 CCM2L CCNA1 CCNI2 CD163 CD177 CD247 CD300A CD300E CD34 CD38 CD4 CD47 CD48 CD53 CD80 CD82 CDC42EP1 CDC42EP5 CDH1 CDH11 CDH12 CDH2 CDH22 CDH23 CDH4 CDH7 CDH9 CDK14 CDK5R2 CDKL2 CDKN1A CDKN2A CDKN2B CDRT4 CEACAM1 CELA3B CELF2 CELF4 CELF5 CER1 CERS3 CFAP221 CFAP92 CHGA CHGB CHL1 CHML CHP2 CHRNA1 CHST11 CHST8 CHST9 CKM CLC CLCF1 CLDN11 CLDN24 CLDN4 CLEC14A CLEC20A CLEC2L CLMP CLPSL2 CLSTN2 CNGA1 CNGA3 CNGA4 CNMD CNN1 CNR1 CNTFR CNTN2 CNTN4 CNTNAP2 CNTNAP5 COBL COL13A1 COL14A1 COL22A1 COL23A1 COL27A1 COL2A1 COL4A1 COL5A1 COL5A2 COL6A2 COL6A3 COL8A2 COLEC10 COLEC12 CP CPB1 CPE CPNE5 CPNE7 CPNE9 CR2 CRABP1 CRB2 CRHBP CRIP1 CRIP3 CRPPA CRTAC1 CRYBG2 CRYGD CSF3R CSMD2 CSMD3 CSRP2 CST1 CST2 CTDSP1 CUZD1 CXCL12 CXCR2 CXCR4 CYP1A1 CYP27A1 CYP2A13 CYP2B6 CYP2S1 CYP3A4 CYP3A43 CYRIA DAAM2 DAB1 DACT2 DAZL DBNDD2 DCHS2 DDB2 DDX47 DENND2B DEPTOR DET1 DGCR6 DIO3 DIRAS2 DISP2 DISP3 DKK1 DKK2 DLC1 DMTN DNAH11 DNAH12 DNAJB2 DNAJC22 DNAJC6 DNM3 DNMT3B DNMT3L DOC2A DOCK10 DOCK2 DPEP3 DPYD DPYSL2 DRAXIN DRC3 DRD2 DSC3 DSCAM DTNA DUSP10 DUSP4 DUSP8 DYNAP DYNC1I1 EBI3 ECE2 ECEL1 ECM1 ECM2 ECRG4 EDIL3 EDNRA EDNRB EFCAB8 EFEMP1 EGF EGFLAM ELAVL2 ELL2 ELMO1 ELN ELOVL2 EML6 ENOX1 ENPEP EPHA2 EPHA4 EPHB1 ERBB4 ERVMER34-1 ERVW-1 EVA1A EXPH5 EXT1 EYA2 F2RL2 FAM107A FAM110C FAM124B FAM135B FAM13C FAM162B FAM163A FAM163B FAM167A FAM174B FAM184A FAM20A FAM222A FAM81A FAM89A FAS FBLL1 FBXL16 FBXO34 FCGBP FCGR2A FCRL5 FERMT1 FERMT2 FGF10 FGF19 FGF2 FGF21 FGF4 FGF5 FGF8 FGFBP3 FGR FIBCD1 FIBIN FILIP1L FLNB FLRT3 FLT1 FMN1 FMN2 FN1 FOLR1 FREM1 FSHR FST FXYD5 FZD8 GAB2 GABRA2 GABRB2 GABRD GABRP GABRR1 GADD45A GALNT14 GALNT3 GALNT9 GALR1 GAPT GATM GBP2 GBP4 GCNT1 GDAP1L1 GDF6 GFAP GFRA1 GFRA2 GFRA3 GIPR GJA5 GLDC GLIPR2 GLP1R GLS2 GLT1D1 GMPR GNAO1 GNG4 GOLGA6A GOLGA6D GPA33 GPAT2 GPNMB GPR151 GPR153 GPR183 GPR37L1 GPR39 GPR4 GPR78 GPRC5C GPSM2 GRAP2 GREB1 GREB1L GRIA1 GRID2 GRIK3 GRIP2 GRK1 GRM1 GRM4 GRP GSTA2 GTF2H4 GUCY1A1 GULP1 GYPE H2AC12 H2AC16 H2BC13 H3C8 HACD2 HAS2 HAS3 HCK HCN1 HCN4 HDC HGF HHLA1 HIPK2 HLA-DQA1 HLA-DQB1 HLA-DRB1 HLA-F HMCN1 HMCN2 HOGA1 HPCA HPDL HRH3 HS3ST2 HS3ST5 HSD17B14 HSD17B6 HSH2D HSPG2 HTR1A HTR6 HTR7 HTRA1 HTRA3 HYAL4 ICAM3 IDO1 IER3 IFIT1 IFITM1 IGDCC3 IGFBP5 IGFL3 IGSF10 IGSF21 IL15 IL1A IL1R1 IL21R IL33 IL33R IL4I1 IL6R IL6ST IL7R INF2 INHBA INHBB INHBE INKA2 INPP4A INPP5D INSYN1 IP6K3 IQGAP2 ISLR ISLR2 ITGA5 ITGA9 ITGAV ITGB3 ITLN2 ITPRID1 ITPRIPL2 JAG1 JAKMIP1 JPH2 JPH4 KCNA1 KCNA3 KCNA5 KCNF1 KCNG1 KCNH2 KCNH6 KCNH7 KCNH8 KCNIP1 KCNJ13 KCNJ2 KCNJ3 KCNK1 KCNK12 KCNK17 KCNK2 KCNMA1 KCNN2 KCNN3 KCNQ4 KCNS1 KCNS3 KCNV2 KCTD8 KDR KIAA0319 KIF26B KIF5A KIFAP3 KIFC3 KIRREL3 KISS1R KIT KLHDC7A KLHL1 KLHL14 KLHL6 KLK10 KLK13 KLK6 KLK7 KLK8 KLRG1 KLRG2 KNDC1 KRT19 KRT20 KRT7 KRT8 KRTAP5-11 KYNU LAMP3 LAMP5 LAPTM4B LARGE2 LCK LDB2 LDHD LDLRAD4 LEAP2 LEFTY2 LFNG LGALS12 LGALS3 LGI4 LHFPL4 LIFR LIMS2 LINGO1 LIPH LMCD1 LMNTD1 LMO2 LMO3 LOXL3 LOXL4 LPA LPAR3 LPGAT1 LPIN1 LPL LPO LRATD2 LRIG3 LRP10 LRP11 LRP1B LRRC2 LRRC32 LRRC4 LRRC55 LRRC7 LRRK1 LRRN3 LRRN4 LYN LYPD3 LZTS1 MACC1 MAGI3 MAML3 MAN1A1 MANEA MAP2 MAPK10 MAPK4 MAT1A MATCAP2 MATK MCC MCCC1 MCF2L2 MCOLN2 MCUB MEDAG MEGF11 MEGF9 MEIOB MEPE MERTK MFAP4 MFNG MGAT5B MKX MLKL MMP14 MMP15 MMP17 MMP25 MOB3B MOBP MOK MPP7 MSMB MSR1 MT1M MT1X MT2A MT3 MTTP MTUS1 MYADM MYCT1 MYEOV MYH8 MYL9 MYLK3 MYMX MYO7B MYOCD MYORG NAAA NALCN NANOGP8 NAV2 NBPF12 NBPF20 NCALD NCAN NCR1 NDNF NECAB2 NECTIN3 NEGR1 NELL1 NELL2 NETO1 NEXN NFASC NGFR NID2 NKAIN1 NKX1-2 NLRC5 NLRP7 NMNAT2 NMRK1 NOD1 NOG NPAP1 NPC1L1 NPHS1 NPNT NPPA NPPB NPPC NPR3 NPTX1 NPW NRP1 NRXN2 NSG1 NTM NTN1 NTN4 NTRK1 NTRK3 NUAK1 NUDT4 NUTM1 NXN NXNL2 OAF OAS3 OLFM1 OLFM3 OLFML1 OLFML2B OLFML3 OLR1 OPALIN OPRD1 OPTC OR10A3 OR10A6 OR51M1 OR52A1 OR52N2 OSCAR OSGIN1 OVCH2 OXTR P2RX2 P3H2 PAH PALLD PALM3 PARVG PCBD1 PCBP3 PCDH10 PCDH18 PCDH7 PCSK1 PCSK2 PDE10A PDE3A PDE4D PDIA2 PDYN PDZK1 PDZRN4 PELI2 PERP PGBD5 PHC1 PHF24 PHYHIP PIK3R5 PIPOX PIWIL2 PKHD1L1 PKLR PLA1A PLA2G12B PLA2G2A PLA2G4C PLAC8 PLAC9 PLCE1 PLCXD3 PLEK2 PLEKHA2 PLEKHF1 PLEKHG6 PLEKHM3 PLPP4 PLPPR4 PLPPR5 PLSCR4 PLXNA2 PLXNA4 PMAIP1 PMEPA1 PNPLA3 PON1 POSTN POU2AF3 POU5F1B PPARGC1A PPARGC1B PPFIA2 PPFIBP2 PPIP5K1 PPM1E PPP1R17 PPP1R3C PPP4R4 PRAG1 PRKCA PRKCB PRMT8 PRND PROKR2 PROM1 PROS1 PRR16 PRSS1 PRSS51 PSTPIP1 PTGER2 PTGES PTGFR PTGIS PTGR1 PTGS1 PTH1R PTPRM PTPRO PTPRZ1 PTX3 PVALB QPCT QRFPR RAB32 RAB42 RAB6D RAI1 RAMP2 RAMP3 RAPGEF5 RASAL1 RASD2 RASGEF1B RASGRF1 RASGRP1 RASGRP3 RASL11A RASSF10 RASSF5 RBFOX3 RBM24 RBP7 RCN3 RDH12 RELN RFTN2 RGS10 RGS7 RHBDL2 RHBDL3 RHOBTB3 RIPK2 RIPOR1 RIPOR2 RIPOR3 RND3 RNF125 RNF144B RNF152 RNF175 ROR2 RPRM RSPO2 RTL1 RTN4RL2 RUBCNL RYR1 S100A10 S100A16 S100A2 S100A4 S100Z S1PR3 SACM1L SACS SAMD11 SAMD15 SAMD3 SAMD5 SAMHD1 SCARA5 SCD5 SCG2 SCG3 SCGB3A2 SCIN SCN2A SCN4A SCN4B SCN5A SCN7A SCN9A SCNN1G SCUBE1 SDC1 SEC14L2 SEC14L4 SEL1L3 SELENOP SEMA3D SEMA3E SEMA6D SERHL2 SERINC3 SERPINA10 SERPINB6 SERPINB9 SERPINE2 SERTM1 SETD7 SEZ6L SFRP2 SFRP5 SGK1 SH2D5 SH3BGR SHANK2 SHB SHC2 SHD SHISA2 SHISA3 SHISA7 SHISAL1 SIT1 SLA SLAMF1 SLC12A1 SLC15A3 SLC17A6 SLC1A1 SLC1A3 SLC22A7 SLC24A4 SLC25A12 SLC28A2 SLC2A1 SLC2A14 SLC2A3 SLC30A3 SLC30A4 SLC34A2 SLC35A3 SLC35F3 SLC38A4 SLC39A8 SLC43A1 SLC46A3 SLC4A11 SLC4A4 SLC5A2 SLC5A5 SLC5A9 SLC6A15 SLC6A20 SLC6A3 SLC6A4 SLC7A5 SLC7A7 SLC7A8 SLCO2A1 SLCO4A1 SLFN11 SLFN5 SLITRK3 SMAP2 SMIM24 SMIM3 SMOC1 SMPD1 SMTNL2 SNCAIP SNTG2 SORBS2 SORCS1 SORCS3 SPAM1 SPATA12 SPATA16 SPATA31F3 SPATA7 SPATA9 SPINK2 SPN SPNS2 SPOCK1 SPOCK3 SPON1 SPRED2 SPRR3 SPSB1 SPTSSB SPX SRGAP3 SSTR2 SSUH2 ST3GAL5 ST3GAL6 ST6GALNAC2 ST6GALNAC3 ST8SIA4 ST8SIA5 STARD9 STC1 STEAP1 STEAP1B STEAP2 STK31 STK32B STMN2 STX11 STXBP6 SULF1 SULF2 SULT2A1 SUSD2 SVOP SYK SYN3 SYNE1 SYNE3 SYNPO2 SYNPR SYT12 SYT13 SYT16 SYT17 SYT2 TAC1 TAC3 TACR1 TACR3 TAFA4 TAGLN TAGLN2 TAP1 TAP2 TBC1D12 TBC1D9 TBXAS1 TCERG1L TCL1A TDRD5 TDRD7 TENM2 TENM4 TESC TESPA1 TEX101 TEX15 TGFA THY1 TICAM1 TIE1 TIMP3 TIMP4 TIPARP TLCD3B TLCD4 TLE2 TLE6 TLR3 TMC1 TMC7 TMEFF2 TMEM106A TMEM114 TMEM132C TMEM135 TMEM14B TMEM150C TMEM151B TMEM158 TMEM163 TMEM171 TMEM178B TMEM191B TMEM200B TMEM253 TMEM26 TMEM86A TMOD1 TMT1A TNC TNFRSF10C TNFRSF11B TNFRSF1B TNFRSF21 TNFRSF8 TNFSF11 TNN TNNC2 TNNT2 TNR TNRC18 TOM1L2 TP53INP2 TP53TG5 TPK1 TPO TRABD2B TRDN TREML2 TRH TRIB2 TRIM14 TRIM22 TRIM73 TRIM9 TRMT44 TRMT9B TRPA1 TRPM2 TRPM3 TRPM6 TRPV3 TSKU TSPAN11 TSPAN5 TSPAN8 TTBK1 TTC22 TTLL6 TTN TTPA TTYH1 TUBA4A UBE2L6 UBE2QL1 UCMA UGP2 UGT8 UNC13A UNC13C UNC50 UNC79 UPK1B UPK3B USH1G USP2 VAMP5 VANGL1 VASH2 VCAM1 VIL1 VSTM1 VSTM2B VWA3B VWA5B1 VWDE VWF WDR86 WDR93 WFDC2 WIF1 WLS WNT3 WNT5A WNT8A WSCD1 YPEL2 YPEL5 ZDHHC14 ZDHHC2 ZNF365 ZNF385C ZNF703 ZSWIM5
Column: tables3_bbae592.xlsx-RnCnP-Gene; tables3_bbae592.xlsx-RnP-Gene; tables3_bbae592.xlsx-CnP-Gene

Genes (17): CNN1 DCHS2 EDNRB ENOX1 GPNMB GRM1 ITGAV KLRG1 NEGR1 PCDH18 PCSK1 S100A16 SLC43A1 SLC4A4 ST8SIA4 TTN UPK1B
Column: tables5_bbae592.xlsx-SOX17-Genes

Genes (17): CALB1 CCKBR CELF2 DKK1 FGF5 FMN2 FREM1 IDO1 ITGA9 LEFTY2 MSR1 MTTP NXN PTGER2 RASGRP3 SHB SLC1A1
Column: tables5_bbae592.xlsx-GATA4-Genes

Genes (18): ADD2 APOBEC3G ARHGDIG ATP2B2 CLCF1 FCGR2A INHBB KCNK17 NCAN OPTC RYR1 SIT1 ST6GALNAC2 SULT2A1 TAGLN TGFA TICAM1 VAMP5
Column: tables5_bbae592.xlsx-THAP11-Genes

Genes (16): ABCC4 ACAP1 B4GALT4 CACNA1E CAPN11 CCKBR CD4 CDKN2A CLCF1 COL6A2 CPB1 ECEL1 MLKL PTGER2 SLC38A4 STMN2
Column: tables5_bbae592.xlsx-STAT3-Genes

Genes (12): ADAMTSL1 ARHGAP29 C2 COL22A1 CTDSP1 DNAJB2 FCGBP FLNB MAPK10 SFRP2 SPN TCL1A
Column: tables5_bbae592.xlsx-HNF4A-Genes

Genes (8): CNN1 CRIP1 CYP3A4 NCAN NPPB PKHD1L1 PVALB ZSWIM5
Column: tables5_bbae592.xlsx-SP1-Genes

Paper: PMC11558691
